Paper: PMC10870796
Gene lists read by software from the paper's tables and supplementary files (Rummagene). Names were converted to human gene symbols, whatever the organism studied; row order is not kept.

Column: CTM2-14-e1588-s002.xlsx-Sheet1-Table_S4_Critical_gene_mutations_enriched_within_diverse_clinicopathological_patients
Genes (7): WNK1, CNTNAP5, ZNF609, ZNF784, FLNA, PASK, JMJD1C
